Paper: PMC3271101
Source: Rummagene, which extracts columns of genes from supplementary tables. Genes are given as human symbols even where the study used another organism, and not in the table's order.

Column: pone.0031486.pdf-0-Unnamed_4
Genes (6): GPC4, GPC3, GPC6, GPC2, GPC5, GPC1
